Paper: PMC9423720
Gene lists read by software from the paper's tables and supplementary files (Rummagene). Names were converted to human gene symbols, whatever the organism studied; row order is not kept.

Column: Table_2.xlsx-Sheet1-Unnamed_1
Caption: understood. In some cases, genetic changes in the teratoma cells were demonstrated and included 1p**2**  Click here for additional data file
Genes (69): MLH3, DCAF5, ABCD4, ENTPD5, PROX2, SYNJ2BP, DLST, EIF2B2, ZC2HC1C, SLC39A9, HEATR4, RGS6, NEK9, ALDH6A1, SMOC1, RIOX1, ZNF410, VRTN, FAM161B, SIPA1L1, PLEKHD1, LIN52, SUSD6, YLPM1, SYNDIG1L, PNMA1, TTC9, EXD2, SRSF5, BBOF1, RPS6KL1, ADAM21, ZFP36L1, DCAF4, PCNX1, PGF, ACOT6, RAD51B, NUMB, DNAL1, ACOT1, ACOT4, GALNT16, PTGR2, MAP3K9, AREL1, LTBP2, ERH, MIDEAS, PAPLN, DPF3, ACOT2, ADAM20, SYNJ2BP-COX16, COX16, ZFYVE1, ISCA2, PSEN1, SLC8A3, ACYP1, VSX2, SLC10A1, MED6, ACTN1, FCF1, COQ6, RBM25, CCDC177, NPC2

Column: Table_1.xlsx-Sheet1-Unnamed_1
Caption: 14q24.1-q24.3; the genes present in the chromosomal duplication region 14q24.11q24.3 are listed in the **Supplemental Tables 1**  Click here for additional data file
Genes (70): DCAF5, RBM25, YLPM1, COX16, DLST, PTGR2, ERH, LIN52, ISCA2, AREL1, GALNT16, VRTN, MED6, SLC10A1, RGS6, ZFYVE1, ACOT6, MAP3K9, EIF2B2, SYNJ2BP-COX16, ACTN1, RIOX1, SRSF5, NEK9, ABCD4, PSEN1, ZNF410, ACYP1, ACOT4, RAD51B, PROX2, CCDC177, ACOT2, ZFP36L1, ADAM21, SIPA1L1, ACOT1, LTBP2, PLEKHD1, RPS6KL1, NPC2, SMOC1, COQ6, DCAF4, VSX2, PNMA1, PGF, TMED10, TTC9, DPF3, FAM161B, HEATR4, ENTPD5, EXD2, NUMB, MIDEAS, ZC2HC1C, MLH3, BBOF1, ALDH6A1, SUSD6, SYNJ2BP, PAPLN, DNAL1, SYNDIG1L, SLC8A3, ADAM20, PCNX1, SLC39A9, FCF1
